Paper: PMC4028113
Gene lists read by software from the paper's tables and supplementary files (Rummagene). Names were converted to human gene symbols, whatever the organism studied; row order is not kept.

Column: v1.xml-Table_1-Target
Genes (5): TFEB ATG5 BECN1 ACTB ATP6V1B2
